Source: Rummagene, which extracts columns of genes from supplementary tables. Genes are given as human symbols even where the study used another organism, and not in the table's order.

Genes (5): BLK, CASP3, CD40, FCGR2A, ITPKC
Column: main.nxml--Gene
Caption: 3 (CASP3) have been identified by genome-wide association studies (GWAS) and by linkage analysis (**Table 1**)  Susceptibility genes for KDITPKCCASP3BLKCD40FCGR2AHLA

Paper: PMC7185772
